Paper: PMC8086582
Source: Rummagene, which extracts columns of genes from supplementary tables. Genes are given as human symbols even where the study used another organism, and not in the table's order.

Column: peerj-09-11295-s001.xlsx-Sheet1-Gene
Caption: (VanSlyke & Musil, 2000). The qRT-PCR primers are listed in the electronic supplementary material, **Table S1**  Gene information used for primer design  Click here for additional data file
Genes (10): SELENOW, MLYCD, RASD1, ECI1, GAPDH, FABP3, PLIN5, ACADVL, LPIN1, GOT1

Column: peerj-09-11295-s005.xlsx-cluster6-ID
Caption: profiles, 443 DEGs were classified into 8 clusters by co-expression clustering (Fig. 4 and **Table S5**)  Co-expression clustering  Click here for additional data file
Genes (44): ABI3BP, TBC1D5, MRC1, PTPRK, ADAMTS16, LAMB1, SP1, NREP, COLEC12, NRP2, SLC60A1, MYH7B, PPP1R18, MAP1B, DDR2, KIT, PLCB4, ZBTB20, PLXDC2, PEG10, SRGAP2, ARHGEF28, RELN, FLT4, BOK, STAB1, NID1, DOCK4, CITED1, DPY19L3, RASAL2, SVEP1, MAGI1, MMP14, GCNA, ZDHHC14, FSCN1, JUP, ANTXR1, TMEM200B, FREM2, NPAS2, HIC1, RASD2
